Paper: PMC12310592
Gene lists read by software from the paper's tables and supplementary files (Rummagene). Names were converted to human gene symbols, whatever the organism studied; row order is not kept.

Column: DataSheet1.docx-0-Gene_ID
Genes (7): GAPDH IL6 CCL2 TNF CXCL8 IL1B TLR2
